Paper: PMC13813695
Source: Rummagene, which extracts columns of genes from supplementary tables. Genes are given as human symbols even where the study used another organism, and not in the table's order.

Column: 13321_2026_1346_MOESM3_ESM.docx-1-Gene
Genes (51): AP1S2, ARHGDIB, ARL4A, ARPC5, B2M, B3GNT2, BCAM, C5AR1, CAP1, CAST, CD83, DUSP6, EPAS1, FABP5, FERMT3, GATM, GLUL, HLA-DMA, HLA-DPB1, HLA-E, IFI16, ITGA6, KCTD12, KLF6, LIPA, MAP3K1, MGAT4A, MMRN2, NR2F2, PCDH17, PFN1, PLXND1, PMAIP1, PSMB9, QKI, RAB11FIP1, RAMP2, RB1, RESF1, RGS5, S1PR1, SLFN5, SMAP2, STMN1, SYNGR2, TNFAIP3, TPM3, VAMP8, YWHAB, YWHAH, ZFP36L1

Column: 13321_2026_1346_MOESM3_ESM.docx-11-Gene_Symbol
Genes (30): ARHGDIB, B2M, CASP3, CD83, EPAS1, FABP5, GLUL, HLA-DMA, HLA-DPB1, IL1B, ITGA6, KCTD12, KEAP1, LIPA, MAP3K1, MGAT4A, MMP13, NR2F2, PFN1, PLXND1, PSMB9, PTGS2, RAMP2, RB1, S1PR1, SLFN5, STMN1, TNF, TNFAIP3, YWHAB

Column: 13321_2026_1346_MOESM3_ESM.docx-21-Target_Protein
Genes (28): B2M, CASP3, CD83, EPAS1, FABP5, GLUL, HLA-DMA, HLA-DPB1, IL1B, ITGA6, KCTD12, KEAP1, LIPA, MAP3K1, MGAT4A, MMP13, NR2F2, PFN1, PLXND1, PTGS2, RAMP2, RB1, S1PR1, SLFN5, STMN1, TNF, TNFAIP3, YWHAB
